Paper: PMC3766266 (part 26 of 105)
Gene lists read by software from the paper's tables and supplementary files (Rummagene). Names were converted to human gene symbols, whatever the organism studied; row order is not kept.

Column: 1476-4598-12-70-S6.xlsx-c2_all_v3_1_symbols_7ARACNE_FAe-GAPDH
Genes (1971): AASS, ABCA7, ABCA8, ABCA9, ABCC11, ABCC5, ABCC9, ABCD2, ABCD3, ABCG1, ABCG2, ABHD14A, ABI2, ACAA1, ACACA, ACAP2, ACER1, ACER3, ACOD1, ACOT2, ACOT8, ACOX2, ACP2, ACSL1, ACSL3, ACTA1, ACTA2, ACTB, ACTG2, ACTL6B, ACTN4, ACTR1A, ACVR1, ACVR2A, ADA, ADAM12, ADAM8, ADAMTS5, ADAMTS6, ADAMTSL2, ADCK2, ADCY3, ADCY7, ADCY9, ADIRF, ADM, ADORA2B, ADORA3, ADPRM, ADRA2A, ADSS1, AFF3, AGT, AGTR1, AHI1, AHSA1, AIM2, AK3, AKAP1, AKAP12, AKAP9, AKR1A1, AKR1C1, AKR1C3, AKT3, ALAD, ALAS2, ALDH1A3, ALDH3A2, ALDOB, ALDOC, ALK, ALKAL1, AMD1, AMER1, AMFR, AMOT, ANGPT2, ANK1, ANK2, ANKRD40, ANKRD6, ANLN, ANTXR1, ANTXR2, ANXA2, ANXA6, ANXA8, ANXA9, AP2A1, AP3S1, APAF1, APBA3, APLP2, APOA1, APOBEC3B, APOBEC3G, APOL3, APRT, ARAF, ARAP2, AREG, ARF3, ARF6, ARG1, ARHGAP1, ARHGAP8, ARHGDIA, ARHGDIB, ARHGEF2, ARHGEF39, ARID5B, ARL2, ARL4A, ARMC3, ARPC4, ARR3, ARSF, ARVCF, ASAP3, ASCC2, ASCC3, ASMTL, ASNS, ASPM, ASPNAT, ASXL1, ATF2, ATF3, ATG16L1, ATG9A, ATP10B, ATP1B1, ATP1B2, ATP2A3, ATP2B2, ATP2C2, ATP5F1D, ATP5MC1, ATP5MG, ATP5PB, ATP5PD, ATP5PO, ATP6AP1, ATP6V0A1, ATP6V1H, ATP8A1, AUH, AURKB, AVPR1A, AXIN2, B3GALNT1, B4GALT2, BAD, BAG5, BAIAP2, BAMBI, BARX1, BARX2, BASP1, BAX, BAZ1A, BCAT1, BCKDHA, BCL10, BCL2, BCL2L1, BCL6, BCO2, BDNF, BEND5, BEST2, BEX1, BHMT, BICD1, BIK, BIRC2, BIRC3, BIRC5, BIRC7, BLM, BLVRA, BMAL2, BMP2, BMP4, BMP7, BNIP3, BNIPL, BOP1, BPNT2, BRAF, BRCA1, BRCA2, BRD7, BRI3BP, BRINP3, BRWD1, BSG, BSN, BSPRY, BSX, BTAF1, BTG3, BTRC, BUB1, BUB1B, BZW2, C16orf54, C1GALT1, C1QB, C1orf54, C4BPB, C7, C8B, C9orf85, CA2, CA5A, CA5B, CA9, CACNA1D, CACNA1F, CACNA2D2, CACNG2, CADM1, CADM4, CADPS, CALCOCO1, CALCOCO2, CALM1, CALM2, CALM3, CALML3, CAMK2D, CAMK2G, CAMK2N1, CAMKMT, CAP2, CAPG, CAPN2, CAPNS1, CAPRIN1, CAPZA1, CARD10, CARD9, CARM1, CARMIL3, CARS1, CASP1, CASP3, CASP8, CASZ1, CAV2, CBR3, CBR4, CBX1, CCBE1, CCDC110, CCDC34, CCDC77, CCDC88A, CCL1, CCL16, CCL17, CCL19, CCL2, CCL20, CCL21, CCL28, CCL5, CCN1, CCN2, CCNB1, CCNB2, CCND1, CCND3, CCNE1, CCNH, CCR10, CCR2, CCR7, CCRL2, CCT3, CCT6B, CCT8, CD22, CD226, CD36, CD4, CD40LG, CD47, CD53, CD55, CD5L, CD69, CD72, CD81, CDAN1, CDC20, CDC25A, CDC42, CDC42BPG, CDC42EP2, CDC42EP3, CDC45, CDC50A, CDH1, CDH11, CDH19, CDH26, CDH5, CDK1, CDK19, CDK2, CDK5RAP3, CDKL2, CDKN1B, CDKN1C, CDKN2A, CDKN3, CDR2L, CDT1, CDX1, CEACAM1, CEBPA, CEBPB, CEBPD, CELSR2, CENPU, CEP72, CES2, CFAP184, CFAP70, CFD, CFL2, CH25H, CHCHD5, CHEK1, CHI3L1, CHML, CHRM3, CHRNA5, CHST11, CIB2, CIRSR, CISD1, CISD2, CITED2, CKAP2, CKAP5, CKMT2, CKS1B, CLASP1, CLCA4, CLDN17, CLDN18, CLIC4, CLK4, CLMN, CLN6, CLP1, CLSTN1, CLU, CMPK2, CMTM6, CNOT7, CNR1, COCH, COL15A1, COL18A1, COL1A1, COL20A1, COL24A1, COL27A1, COL2A1, COL3A1, COL4A2, COL4A4, COL4A6, COL5A1, COL6A1, COL6A2, COL6A3, COL8A1, COL9A1, COLEC10, COMMD4, COMMD8, COPS5, COQ3, COTL1, COX4I1, COX5B, COX6A1, COX6A2, CPS1, CPT2, CPZ, CRADD, CRIP1, CRIPTO, CRK, CRTAM, CRTAP, CRX, CRY1, CRYAB, CRYZ, CSE1L, CSF1R, CSF2, CSGALNACT1, CSGALNACT2, CSK, CSNK1G1, CSNK2A1, CSNK2A2, CSNK2B, CSPG5, CSRP1, CTBP2, CTDSPL, CTSC, CUL2, CUL5, CXCL12, CXCL13, CXCL8, CXCR4, CXXC5, CXorf38, CYB5A, CYB5R2, CYB5R3, CYB5R5, CYCS, CYP11B1, CYP19A1, CYP1A2, CYP1B1, CYP27A1, CYP27B1, CYP2C18, CYP2R1, CYP3A4, CYP3A7, CYP4F12, CYP7A1, DACH1, DAP, DAPK1, DARS2, DAW1, DAZL, DBI, DBP, DCAF13, DCC, DCLK1, DCTN1, DCTPP1, DCUN1D1, DDX1, DDX19A, DDX21, DDX54, DEF6, DEFA6, DEFB136, DEGS1, DEPTOR, DEXI, DGCR2, DGLUCY, DHFR, DHX9, DICER1, DIDO1, DIPK1A, DIRAS2, DKK4, DLK1, DLX2, DLX3, DMP1, DMRTB1, DMRTC2, DMWD, DMXL2, DNAJA1, DNAJB9, DNAJC15, DNM1, DOCK10, DOCK5, DOT1L, DPEP3, DPM3, DPPA4, DRAP1, DSCC1, DSE, DSG2, DST, DTL, DTNA, DTYMK, DUS2, DUSP1, DUSP4, DUSP6, DUSP7, DUSP9, DYNLT3, DYRK1A, ECH1, ECRG4, EDEM2, EDEM3, EDNRB, EEA1, EEF1D, EFNB2, EFS, EFTUD2, EGFR, EGR1, EGR3, EHD1, EI24, EIF2A, EIF3A, EIF3H, EIF4A1, EIF4EBP1, EIF4G1, EIF4G3, EIF4H, ELAC2, ELF5, ELK1, ELL, ELL2, ELMO1, ELN, ELOVL6, EML4, EMP1, ENC1, ENPEP, ENPP1, ENPP2, EPAS1, EPB41L4B, EPHA4, EPHA5, EPHB4, EPHB6, EPOR, EPRS1, ERBB2, ERC1, ERCC1, ERCC8, EREG, ERG, ERGIC1, ERO1A, ERRFI1, ESR1, ESRP2, ESRRG, ETNK2, ETS1, EVI2A, EVL, EXO5, EXOSC7, F10, F13A1, F2, F2RL2, F3, FABP1, FABP4, FABP5, FADS1, FADS2, FAF2, FAHD2A, FAM162A, FANCA, FANCL, FAR2, FARS2, FASLG, FBH1, FBLN2, FBN1, FBP1, FBXL22, FBXO11, FBXO42, FCER1A, FCER1G, FCGR2B, FCMR, FCRLA, FDFT1, FDPS, FDXR, FERMT2, FGF7, FGFR3, FGG, FGGY, FGL2, FHL2, FIGNL1, FKBP11, FKBP2, FKBP5, FLAD1, FLII, FLRT3, FLT1, FN1, FOS, FOXA1, FOXD3, FOXM1, FOXO1, FOXO3, FOXO4, FSCN1, FTH1, FTL, FUCA1, FUS, FUT4, FUT8, FZD10, FZD2, FZD4, FZD6, G0S2, G3BP2, G6PC2, GAB1, GAB2, GABBR2, GABPA, GABRA4, GABRA6, GABRP, GAD1, GAD2, GADD45A, GAK, GALNT15, GALNT17, GALNT3, GALNT6, GAN, GAPDH, GART, GAS2L1, GAS6, GATA2, GATA3, GATA5, GBP4, GBX2, GCA, GCFC2, GDI2, GDPD5, GEM, GEMIN5, GFI1B, GGA2, GINS1, GINS2, GIPR, GLB1L2, GLI1, GLMP, GLUL, GMIP, GMNN, GMPPB, GMPR, GNAI3, GNAQ, GNAS, GNB4, GNG11, GNG2, GNG5, GNPDA1, GOLM1, GOLT1A, GORASP1, GP1BA, GPAA1, GPATCH2, GPC4, GPHRB, GPI, GPLD1, GPM6B, GPX1, GPX3, GPX4, GPX5, GRB7, GREB1, GRK3, GRK4, GRM1, GRPEL1, GSDMD, GSK3B, GSTM5, GSTT1, GSTZ1, GTF2A1, GTF2E1, GTF2F2, GTF3C1, GTPBP4, GUCA1B, GYG1, GZMA, H2AC25, H2AZ1, H2AZ2, H2BC13, H2BC15, H2BC21, H3-3B, H3C10, H3C3, H3C4, H4C3, H4C9, H6PD, HACD4, HAPSTR1, HAS2, HAT1, HAUS1, HAX1, HBS1L, HCN3, HDAC9, HDGF, HEG1, HERC6, HES1, HEXA, HGF, HIC1, HIPK2, HK1, HK2, HLA-DMA, HLA-DMB, HLA-DQA1, HLA-DRB1, HLA-DRB4, HLA-F, HLF, HLTF, HMGCR, HMGCS1, HMGN2, HMGN3, HMGXB3, HMHB1, HMMR, HNRNPAB, HNRNPH1, HOOK2, HOPX, HOXA1, HOXA10, HOXA11, HOXA3, HOXA7, HOXB13, HOXB3, HOXB4, HOXC6, HR, HRAS, HSD17B1, HSP90AA1, HSPA12B, HSPA13, HSPB1, HSPE1, HSPH1, HTATIP2, HYOU1, ICAM1, ICAM3, ID1, ID2, ID3, IDH1, IER2, IFI35, IFI44, IFIT1, IFIT3, IFITM3, IFNA10, IFNA6, IFNGR1, IFRD1, IFT57, IGBP1, IGF1, IGFBP2, IGFBP3, IGFBP6, IGFBP7, IGK, IGL, IGSF11, IK, IKBKG, IL10RA, IL11, IL13, IL15RA, IL16, IL18, IL18R1, IL1RN, IL23R, IL24, IL27RA, IL2RG, IL3, IL4R, IL6, IL6R, IL6ST, ILF3, IMPA1, INAVA, INHBB, INMT, INO80D, INPP5D, INSIG1, INSM1, INSR, INSRR, INTS3, INTS5, IP6K2, IQCK, IQGAP1, IQGAP2, IRAG2, IRAK1, IRAK4, IRF6, IRF8, IRGM, IRX5, ISG20, ISOC1, ISY1, ITCH, ITFG1, ITGA10, ITGA4, ITGA6, ITGAE, ITGAV, ITGAX, ITGB5, ITGB7, ITGB8, ITIH2, ITM2A, ITPR2, ITPR3, ITSN1, IZUMO4, JADE1, JAK2, JPT1, JUN, JUNB, JUND, KARS1, KAT2A, KCNAB3, KCND1, KCNH6, KCNIP1, KCNJ4, KCNQ1, KCTD14, KCTD17, KDM3B, KDR, KHDRBS3, KIAA2013, KIDINS220, KIF15, KIF23, KIF4A, KIF5C, KIFAP3, KIR3DL2, KLF10, KLF2, KLF3, KLF4, KLF6, KLHL14, KLK8, KLRB1, KMT5A, KPNA3, KRAS, KRT1, KRT13, KRT14, KRT17, KRT19, KRT23, KRT34, KRT5, KRT8, KRT81, KRTCAP3, KYNU, L1CAM, LAMA2, LAMA3, LAMB3, LAMC2, LAMP2, LAMP3, LAPTM4B, LBR, LCN2, LDB1, LDHA, LEP, LFNG, LGALS1, LGALS8, LGALS9, LGR5, LIAS, LIFR, LIG1, LILRB3, LIMS1, LIPA, LIPH, LMNB1, LMO1, LMO2, LMO4, LONP1, LOXL2, LPCAT1, LPIN1, LPL, LRAT, LRCH4, LRIG1, LRP4, LRP5, LRRC71, LRRN3, LSM14A, LSP1, LSR, LTB4R, LTBP2, LTBP3, LY86, LYL1, LYN, LYPD1, LYSET, LZTR1, MAB21L3, MACIR, MAD1L1, MAD2L1, MADD, MAFF, MAFK, MAGED1, MAK16, MAL2, MAML3, MAN1A1, MAN1C1, MAP1A, MAP2, MAP2K1, MAP2K4, MAP2K6, MAP3K1, MAP3K14, MAP3K2, MAP4, MAP4K2, MAPK1, MAPK13, MAPK14, MAPK8, MAPK9, MAPKAP1, MAPT, MARCHF4, MARCHF8, MARF1, MAT2A, MATN3, MB21D2, MBD2, MBNL1, MBNL2, MC2R, MCL1, MCM3, MCM4, MCM5, MDFIC, MDM2, MDM4, MDN1, MEIS2, MELK, MEOX1, MET, METTL1, METTL21A, MFAP5, MFNG, MGAT1, MGLL, MGMT, MICA, MINPP1, MIS18A, MISP, MITF, MKRN1, MLPH, MLX, MLXIPL, MMP1, MMP10, MMP15, MMP2, MMP3, MMP9, MN1, MNAT1, MPG, MPND, MPO, MPV17, MR1, MRPL38, MRPL43, MRPL48, MRPL49, MRPS18A, MRPS18B, MRPS22, MRTFB, MRTO4, MSANTD2, MSMO1, MSN, MSX1, MT-CO3, MT1E, MT1X, MT2A, MTARC2, MTHFD1, MTHFD2, MTOR, MTSS2, MUC1, MUS81, MVK, MVP, MXD1, MYB, MYC, MYCBP2, MYCN, MYF6, MYH9, MYL12B, MYL2, MYL4, MYLK, MYLK3, MYO1B, MYO5C, MYO6, MYOG, MYOM1, MYORG, NAP1L1, NASP, NBPF6, NCAM1, NCAPH, NCK2, NCOA1, NCOA3, NCOR1, NCOR2, NDFIP2, NDP, NDRG1, NDUFA13, NDUFA9, NDUFB2, NDUFC1, NECTIN2, NEFL, NEK2, NELL2, NF2, NFATC2IP, NFATC3, NFE2L1, NFIX, NFKBIA, NFKBIB, NFYB, NGFR, NHLH2, NICOL1, NID2, NIT1, NKG7, NKRF, NKX2-5, NKX2-6, NMB, NNMT, NNT, NOL3, NOL6, NOTCH4, NPC1, NPL, NR2F2, NR4A1, NRP1, NSD2, NSDHL, NSMF, NTN4, NTSR2, NUCLEOLIN, NUF2, NUFIP1, NUMB, NUP214, NUP37, NUP43, NUP54, NUP85, NUP88, NUPR1, NUSAP1, OAS1, OAS2, OAT, ODAD1, OGDH, OGFR, OGT, OLR1, OPCML, OR2B11, ORAI3, ORC1, OTC, P2RX4, P3H1, P3H3, PABPC1, PABPC4, PAFAH1B2, PAK1, PAK2, PAK3, PALM3, PAPOLA, PAPPA2, PARK7, PARM1, PBLD, PBX3, PCBD1, PCDHB2, PCGF5, PCK2, PCLAF, PCMT1, PCNA, PCOLCE, PDC, PDCD5, PDE1B, PDE3B, PDE5A, PDE7B, PDGFA, PDGFB, PDGFC, PDGFRL, PDIA5, PDLIM4, PDLIM7, PDPK1, PDS5B, PDSS1, PDZK1, PDZRN3, PEDS1, PEDS1-UBE2V1, PELI1, PELI3, PEMT, PEPD, PEX10, PEX2, PFKFB3, PGF, PGR, PHACTR2, PHGDH, PHKA1, PHKA2, PHLDA1, PHTF2, PHYH, PICALM, PIGN, PIK3CA, PIK3CD, PIK3R1, PIK3R2, PIK3R3, PIM1, PIMREG, PIP4K2C, PKIA, PKLR, PKN1, PKN2, PKP3, PLA2G12B, PLA2G1B, PLA2G2A, PLA2G6, PLA2G7, PLAAT4, PLAUR, PLCG2, PLCXD1, PLD1, PLEKHA4, PLEKHB2, PLEKHG3, PLEKHJ1, PLG, PLIN2, PLK1, PLK2, PLSCR1, PLXNB3, PLXNC1, PMAIP1, PMCH, PMM2, PNLIP, PNP, PODXL, POLB, POLD3, POLE, POLQ, POLR2A, POLR2E, POLR2H, POMC, PON2, POPDC3, POSTN, POU4F1, PPARA, PPDPF, PPFIBP1, PPFIBP2, PPIA, PPL, PPP1CB, PPP1R14C, PPP1R15B, PPP1R3D, PPP2CB, PPP2R1B, PPP2R2B, PPP2R2D, PPP2R5B, PPP2R5D, PPP2R5E, PPP3CA, PPP3CB, PPP6C, PPWD1, PRDX4, PRF1, PRG4, PRICKLE3, PRKAA1, PRKAA2, PRKAB1, PRKACB, PRKACG, PRKAG1, PRKAG2, PRKAR2A, PRKAR2B, PRKCA, PRKCB, PRKCH, PRKG1, PRKRIP1, PRKX, PRL, PROCR, PROZ, PRPF19, PRPF31, PRRX1, PRUNE1, PSEN2, PSENEN, PSG1, PSG5, PSMA1, PSMA2, PSMA3, PSMA4, PSMA6, PSMB1, PSMB10, PSMB2, PSMB3, PSMB4, PSMB5, PSMB6, PSMB8, PSMC2, PSMC5, PSMC6, PSMD10, PSMD11, PSMD12, PSMD13, PSMD14, PSMD3, PSMD4, PSMD7, PSMD8, PSMD9, PSME1, PSME2, PSME3, PSME4, PSMG1, PSRC1, PSTPIP2, PTGES, PTGS2, PTK2B, PTK7, PTMA, PTP4A3, PTPA, PTPN1, PTPRB, PTPRC, PTPRE, PTPRG, PTPRO, PTPRR, PTX3, PVR, PXDC1, PXDN, QPCT, RAB11FIP5, RAB13, RAB1B, RAB20, RAB24, RAB2A, RAB2B, RAB31, RAB3IL1, RAB4B, RABGAP1L, RAC1, RAC3, RAD1, RAD23A, RAD54B, RAF1, RALA, RALY, RAMP1, RANBP2, RANBP9, RAP1B, RAPGEF1, RAPGEF2, RAPGEF3, RARB, RARRES1, RASGRP3, RB1CC1, RBBP4, RBL1, RBM12B, RBM14, RBM25, RBMS2, RBMX, RBMY1A1, RBPMS, RBSN, RCC2, RCN1, RDH11, RDH16, REEP5, REG1A, REG3A, RELA, RELL1, RESP18, REV3L, REXO1, RFC2, RFC3, RFC4, RFC5, RFK, RFX3, RGL1, RGS1, RGS10, RGS20, RGS3, RHAG, RHBDL1, RHNO1, RHOC, RHOD, RHOT2, RICTOR, RIMKLA, RIMS1, RIPK3, RIPK4, RNASE6, RNASEH2C, RNF10, RNF14, RNF182, RNF213, RNF217, RNF38, RNPC3, ROCK1, RPA2, RPA3, RPH3AL, RPIA, RPL10, RPL11, RPL15, RPL17, RPL18, RPL19, RPL22, RPL3, RPL34, RPL36, RPL37, RPL3L, RPL5, RPL7, RPL7A, RPL8, RPLP1, RPP21, RPS15A, RPS18, RPS26, RPS27A, RPS3A, RPS5, RPS6KA1, RPUSD4, RRP12, RRP15, RRP8, RTN1, RTN4RL1, RUBCNL, RUNDC1, RUNDC3B, RXRA, S100A13, S100A16, S100A6, S100P, SAA2, SAC3D1, SACK1G, SAMD14, SAMD4A, SAMHD1, SAR1A, SASH1, SASH3, SATB2, SC5D, SCAPER, SCD, SCD5, SCGB1D2, SCP2, SDC1, SDC2, SDC4, SDCBP, SDHB, SDSL, SEC24D, SEC31A, SEC61A1, SECISBP2L, SEH1L, SELENOH, SELENOP, SELENOW, SEMA4B, SENP3, SEPHS2, SEPTIN10, SEPTIN11, SERPINA1, SERPINA3, SERPINA6, SERPINB2, SERPINB4, SERPINB8, SERPINB9, SERPINE1, SERPINE2, SERPINF1, SESN1, SET, SETDB2, SF3A2, SF3B3, SFPQ, SFXN1, SFXN3, SGCA, SGK1, SGSM2, SH3BGR, SH3GL1, SH3YL1, SHANK2, SHQ1, SIK2, SIK3, SIM1, SIM2, SIRPA, SIRT3, SKA1, SKI, SKIC8, SKP1, SLBP, SLC11A1, SLC12A1, SLC14A1, SLC15A2, SLC16A3, SLC16A5, SLC16A6, SLC17A6, SLC18B1, SLC1A1, SLC22A2, SLC22A9, SLC24A1, SLC25A20, SLC25A22, SLC25A30, SLC25A5, SLC25A53, SLC26A2, SLC26A3, SLC26A7, SLC27A2, SLC29A1, SLC2A8, SLC30A10, SLC39A1, SLC39A10, SLC39A14, SLC43A3, SLC44A1, SLC4A7, SLC6A6, SLC6A8, SLMAP, SMAD3, SMAD4, SMAD5, SMAD6, SMARCD3, SMC2, SMC4, SMCO4, SMG5, SMOC2, SMURF2, SNAI1, SNAI2, SNAP23, SNRPB, SNRPD1, SNRPG, SNTB1, SNU13, SNX10, SNX17, SNX21, SOCS2, SOCS6, SOD2, SORBS3, SORD, SORT1, SOS1, SOS2, SOX17, SOX30, SOX4, SP140, SPANXC, SPARC, SPARCL1, SPATA31E1, SPATA6, SPINT2, SPOCK2, SPON1, SPRYD3, SRC, SRCIN1, SREK1, SRP9, SRPRA, SRR, SRSF1, SRSF9, SS18L1, SSB, SSBP1, SSTR2, SSTR3, ST14, ST3GAL4, ST8SIA2, ST8SIA6, STAB1, STAC3, STAG1, STAMBPL1, STAT1, STAT4, STAT5A, STBD1, STC2, STEAP1, STEAP4, STK38L, STRAP, STS, STX4, STX7, SUB1, SUCLG2, SUGT1, SULF1, SULF2, SUPT4H1, SURF1, SURF2, SV2A, SVEP1, SYCP3, SYK, SYNCRIP, SYNGR2, SYNGR3, SYNJ2, SYT11, SYVN1, TAF1C, TAF4, TAF5L, TAFA4, TAGLN2, TAL1, TAPBP, TAS2R38, TBC1D17, TBC1D9, TBCA, TBL1X, TBL2, TCF7, TCF7L1, TCF7L2, TCIRG1, TERF2, TES, TEX10, TFAP4, TFCP2, TFDP1, TFF1, TFPI, TFPI2, TFRC, TGFB1, TGFB1I1, TGFB2, TGFBR3, TGM3, TH, THBS1, THBS3, THBS4, THOP1, TIAM2, TIE1, TIMP1, TIMP3, TIPIN, TK1, TKT, TLE2, TLE6, TLR3, TLX2, TM9SF4, TMC7, TMED10, TMEFF1, TMEM100, TMEM140, TMEM201, TMEM222, TMEM41A, TMEM45A, TMEM87A, TMEM97, TMPO, TMPRSS2, TMSB15B, TMTC2, TNF, TNFAIP3, TNFRSF10B, TNFRSF10C, TNFRSF11B, TNFRSF17, TNFRSF19, TNNI1, TNNT3, TNXB, TOM1L1, TOPBP1, TOX3, TP53, TP53BP2, TPBG, TPD52L1, TPSB2, TPT1, TRA, TRAF1, TRAF3IP2, TRAF3IP3, TRAF6, TRAK1, TRAPPC13, TRAPPC4, TREM2, TRIB3, TRIL, TRIM22, TRIM24, TRIM25, TRIM42, TRIM45, TRNP1, TRO, TRPV2, TSC1, TSC22D3, TSHR, TSLP, TSN, TSPAN3, TSPYL1, TSPYL4, TTF2, TTK, TTN, TUBA1A, TUBA1C, TUBA3C, TUBA4A, TUBB, TUBB4A, TUBE1, TUFT1, TUT4, TWSG1, TXLNA, TXN, TXNIP, UBE2C, UBE2D1, UBE2D2, UBE2J1, UBE2N, UBE2T, UBL3, UBR7, UBTD2, UBTF, UCHL3, UCK1, UFL1, UFM1, UGCG, UGGT2, UGT1A3, UGT2A1, UGT2B17, UGT2B28, UNC119, UNC45A, UPB1, UPF3B, UQCRQ, URI1, USP1, USP18, USP35, USP49, USP8, UTP25, VAMP4, VAPA, VARS1, VAT1, VAV2, VCL, VDAC2, VEGFA, VEGFD, VGLL3, VLDLR, VNN2, VPREB3, VPS37B, VPS52, VRK3, VTCN1, VWA5A, VWF, WASF3, WDR26, WEE1, WFDC3, WNK2, WNT5B, WWC1, WWP1, WWP2, XAF1, XRCC5, XRCC6, YAE1, YWHAB, YWHAG, YWHAH, YWHAZ, YY1AP1, ZAP70, ZBED4, ZBTB18, ZBTB20, ZBTB43, ZBTB7A, ZC3H11A, ZDBF2, ZFP28, ZFP36L1, ZFP36L2, ZFPL1, ZFX, ZHX1, ZKSCAN8, ZNF185, ZNF207, ZNF415, ZNF43, ZNF432, ZNF560, ZNF563, ZNF639, ZNF655, ZNF8, ZNF808, ZNF93, ZPBP2, ZSCAN9, ZWINT, ZYG11B, ZYX

Column: 1476-4598-12-70-S6.xlsx-c2_all_v3_1_symbols_7ARACNE_FAe-ENO3
Genes (1917): ABCB5, ABCC1, ABCC3, ABCC4, ABHD14A, ABI1, ACAD8, ACADM, ACADSB, ACAP1, ACBD5, ACKR1, ACKR3, ACLY, ACSL1, ACSL4, ACSM3, ACSS1, ACTA2, ACTB, ACTG1, ACTG2, ACTL6A, ACYP2, ADAM12, ADAM17, ADAM19, ADAMTS7, ADCY5, ADGRA1, ADGRG1, ADGRL3, ADH5, ADM, ADPRM, ADRA1D, ADRB3, ADSL, ADTRP, AEBP1, AFF1, AGFG1, AGT, AGTR2, AHCY, AIF1, AKAP12, AKAP4, AKR1A1, AKR1C3, AKT1, ALAS1, ALDH18A1, ALDH1A3, ALDH1L1, ALDH3A2, ALDH4A1, ALDH8A1, AMY2A, ANAPC10, ANAPC16, ANGPTL2, ANKRD11, ANO6, AP1S2, AP1S3, AP2A1, AP2A2, APAF1, APC, APLNR, APLP1, APLP2, APOA2, APOBEC3B, APOBEC3C, APRT, AQP11, AQP3, AQP4, AQP5, AQP8, AR, ARF5, ARF6, ARFGEF2, ARHGAP15, ARHGAP29, ARHGAP35, ARHGDIA, ARHGDIB, ARHGEF11, ARHGEF7, ARHGEF9, ARID5B, ARL4A, ARL4C, ARPC1A, ARPC5L, ARRB1, ARVCF, ASCC1, ASNS, ASPA, ASS1, ATF2, ATF3, ATF7IP, ATOH1, ATOSA, ATOSB, ATP10A, ATP1A1, ATP1B2, ATP2B1, ATP2B3, ATP5F1E, ATP5MC2, ATP5MC3, ATP5ME, ATP5PO, ATP6V0D1, ATP6V1C1, ATP6V1D, ATP6V1E1, ATP6V1E2, ATXN2L, AURKB, AXIN2, AXL, B2M, B3GNT7, B4GALT1, B4GALT4, B4GALT5, BACH2, BAG6, BAGE, BAHCC1, BASP1, BAZ1B, BAZ2B, BBLN, BBS1, BBS4, BCAN, BCAP31, BCAT2, BCCIP, BCL2, BCL2L1, BCL2L11, BCL2L2, BCL3, BCL6, BCL6B, BECN1, BEST3, BET1, BHLHE23, BHLHE41, BICC1, BIN1, BLM, BMP5, BMP6, BMP7, BMP8B, BNC1, BNIP3, BPGM, BRCA1, BRD3, BRINP3, BST2, BTBD1, BTG1, BUB1, BUB1B, C11orf87, C19orf53, C1QB, C1QC, C1QTNF1, C1QTNF6, C1R, C1orf210, C2CD2L, C2orf69, C3AR1, C3orf18, C3orf52, C4B, C4BPA, C5orf15, C5orf46, C6orf118, C9orf152, CA12, CACNA1S, CAD, CADM3, CALCA, CALCRL, CALM3, CAMK2A, CAND2, CAP2, CAPG, CAPRIN2, CARTPT, CASP1, CASP2, CASP3, CASP6, CASP7, CASP9, CASQ2, CAVIN2, CBL, CBLN4, CBX3, CBX6, CCDC125, CCDC148, CCDC160, CCDC22, CCDC3, CCDC86, CCL11, CCL19, CCL20, CCL28, CCL3, CCL4, CCL7, CCN1, CCN2, CCN5, CCNA2, CCNB2, CCND2, CCND3, CCNE2, CCNF, CCNG2, CCNH, CCR5, CCT4, CCT7, CD22, CD38, CD3G, CD4, CD44, CD47, CD48, CD5, CD55, CD70, CD83, CD99, CDA, CDC20, CDC23, CDC25C, CDC26, CDC42, CDC42BPA, CDC42EP4, CDC50B, CDC73, CDCA3, CDH1, CDH15, CDK1, CDK11B, CDK14, CDK2, CDK2AP1, CDK4, CDK5RAP2, CDKN1A, CDKN1C, CDKN2B, CDKN3, CDX4, CEACAM5, CEBPB, CEBPD, CEMIP, CENPE, CENPU, CENPV, CEP192, CEP250, CEP43, CEP78, CETP, CFD, CFHR2, CFL1, CFLAR, CGAS, CHCHD6, CHIC1, CHMP2B, CHMP4C, CHRM3, CHRM5, CIAPIN1, CIBAR1, CIDEC, CITED1, CITED2, CKM, CKS1B, CKS2, CLASP1, CLDN16, CLDN20, CLDN4, CLDN5, CLIC5, CLIP2, CLOCK, CLSPN, CLTA, CLU, CNR1, CNTD1, COBL, COG6, COL11A2, COL15A1, COL16A1, COL17A1, COL21A1, COL3A1, COL4A2, COL4A5, COL4A6, COL6A2, COL6A3, COL9A3, COMP, COPB2, COPS2, COX15, COX19, COX4I1, COX6B1, COX8A, CP, CPB2, CPE, CPNE8, CPOX, CPSF1, CPT1A, CPT1C, CPZ, CR2, CREB3L2, CREBBP, CREBL2, CREM, CRK, CRMP1, CRYBG2, CSF2, CSF3, CSMD1, CSPG4, CSRNP1, CTCF, CTPS1, CTSA, CTSB, CTSC, CTSG, CTSV, CTSZ, CUBN, CXCL12, CXCL2, CXCL6, CXCL9, CXCR4, CYBRD1, CYP11B2, CYP17A1, CYP1B1, CYP26B1, CYP2W1, CYP39A1, CYP3A43, CYP4B1, CYP4F11, CYP51A1, CYP8B1, CYRIB, D2HGDH, DAB2, DAD1, DAGLB, DAPK2, DBI, DBNL, DCTN2, DCTN6, DCTPP1, DDAH2, DDB2, DDIAS, DDIT3, DDR1, DDR2, DDX17, DDX39B, DDX3X, DDX5, DDX52, DEDD, DEF6, DEFB124, DEFB126, DEFB134, DENND2B, DENND5A, DEPDC1, DERL1, DFFB, DGKQ, DHCR7, DHH, DHPS, DHRS1, DHRS2, DHRS3, DHTKD1, DHX9, DIABLO, DIO1, DKK1, DLAT, DLG1, DLGAP5, DLX5, DNA2, DNAAF19, DNAJA1, DNAJB13, DNAJB6, DNAJC17, DNAJC3, DNALI1, DNM1, DNM1L, DNMBP, DOCK2, DOLK, DPM3, DPP3, DPP7, DPY30, DRC9, DSC1, DSP, DTL, DTX1, DTYMK, DUOXA1, DUSP16, DUSP22, DUSP23, DUSP5, DUSP6, DUT, DYNC1LI1, DZIP1, E2F4, EBF1, ECE1, ECM2, ECSIT, ECT2, EDNRA, EEF1B2, EEF1E1, EEIG2, EFEMP1, EFNA3, EGFL6, EGFR, EGR1, EGR2, EGR3, EHD3, EIF2A, EIF3D, EIF3F, EIF4E, EIF4E3, EIF5B, ELL2, ELMO1, ELOVL3, ELOVL6, ENC1, ENDOD1, ENG, ENO2, ENO3, ENPP4, ENTPD4, ENY2, EP300, EPB41L1, EPCAM, EPHA2, EPHA4, EPN2, EPN3, EPO, ERBB2, ERBB3, ERBB4, ERCC6, ESR1, ESRP1, ESS2, ETFB, ETHE1, ETS1, ETS2, ETV1, ETV4, ETV7, EVA1A, EVA1B, EVI2A, EWSR1, EXOSC2, EXPH5, EXT1, EZH2, F2R, F3, FABP2, FABP3, FADS3, FAH, FAM13B, FAM162A, FAM234B, FAM3A, FAM50A, FAS, FBLIM1, FBRSL1, FBXO11, FBXO44, FBXO5, FBXW7, FCER1G, FCF1, FCGR2B, FCMR, FEN1, FERMT2, FERRY3, FGF11, FGF18, FGF19, FGF20, FGF6, FGF9, FGFBP1, FGFR1, FHAD1, FHOD3, FILIP1L, FKBP15, FKBP2, FKBP5, FLNA, FLRT2, FMNL2, FMO3, FN1, FNBP1, FNDC8, FNIP1, FOLR1, FOLR3, FOS, FOSL1, FOXA1, FOXA3, FOXC1, FOXD4, FOXM1, FOXO1, FOXO3, FPR2, FRYL, FRZB, FST, FSTL1, FTH1, FTL, FUBP3, FURIN, FUT8, FXYD6, FYN, FZD5, G2E3, G3BP1, GAB1, GAB2, GABARAPL1, GABBR1, GABPB2, GABRA5, GABRP, GABRR1, GADD45A, GALK2, GALR2, GANC, GAS7, GAST, GATA3, GCH1, GCLC, GCN1, GDPD3, GET3, GFPT2, GFRA4, GGA2, GHR, GIMAP5, GIP, GJA1, GJC1, GK, GLRX, GLUD2, GMPPA, GMPR2, GNA11, GNAI3, GNB1, GNB4, GNB5, GNG12, GNG7, GNG8, GNL3L, GNPAT, GNS, GOLM1, GPANK1, GPD1, GPD1L, GPER1, GPI, GPM6B, GPN3, GPR15LG, GPR18, GPR4, GPR63, GPS2, GPSM2, GPX1, GPX3, GRAMD2B, GRB14, GRB2, GRHPR, GRP, GSE1, GSK3B, GSTA4, GSTO1, GTF2A1, GTF2A2, GTF2F1, GTF2H1, GUK1, GYG1, GYPB, GZMB, H2AC14, H2AC8, H2AX, H2AZ1, H2AZ2, H2BC14, H3-3B, H3C6, H4C11, H4C16, H4C8, H4C9, HACD2, HACD3, HACL1, HAL, HAO1, HAS1, HBB, HBEGF, HCN2, HDAC1, HDAC4, HDAC7, HDGF, HDHD5, HEATR3, HECTD1, HEG1, HERC1, HERC2, HERPUD1, HEXIM1, HEY1, HGD, HGF, HHEX, HIC1, HIF1A, HINT1, HIVEP3, HLA-A, HLA-DMB, HLA-DPA1, HLA-DQA2, HLA-DRA, HLA-DRB1, HLA-DRB4, HLA-E, HLA-G, HLF, HMG20A, HMGA1, HMGCS1, HMGCS2, HMGN2, HMOX1, HNRNPA2B1, HNRNPDL, HNRNPF, HNRNPH2, HNRNPLL, HNRNPU, HOXA10, HOXA3, HOXA9, HOXC8, HPCAL1, HPGD, HPS4, HPSE, HRAS, HRH1, HSD11B1, HSD17B12, HSD17B4, HSF4, HSP90AB1, HSP90B1, HSPA13, HSPA1A, HSPA2, HSPA4, HSPA5, HSPA8, HSPB8, HSPD1, HSPG2, HTR3A, HYPK, IAH1, IARS1, ICOSLG, ID1, ID2, IDH3A, IDO1, IER3IP1, IFI16, IFI30, IFIT2, IFITM1, IFITM2, IFNA13, IFNB1, IFNG, IFRD2, IFT20, IGF2R, IGFBP2, IGFBP3, IGFBP7, IKBIP, IL12A, IL13, IL15, IL15RA, IL17RC, IL18, IL18RAP, IL1B, IL1R1, IL1RAP, IL23A, IL24, IL2RB, IL31RA, IL32, IL6R, IL6ST, ILF2, ILF3, ILK, IMMP1L, IMP3, INCENP, INF2, INHBA, INHBB, INPPL1, INSL3, IQSEC1, IRAK1, IRF3, IRF5, IRF7, IRF9, IRS1, ISCU, ISG15, ITGA11, ITGA4, ITGA8, ITGAM, ITGAV, ITGB1, ITGB2, ITGB4, ITGB6, ITGB7, ITK, ITPKA, ITPR2, JAK2, JAM2, JAZF1, JKAMP, JUN, JUNB, JUND, JUP, KAT2A, KAT8, KBTBD2, KBTBD8, KCND2, KCNG4, KCNJ11, KCNJ5, KCNJ9, KCNN3, KCNN4, KCTD14, KDM4B, KIAA0586, KIAA0930, KIF15, KIF23, KIF4A, KIF5B, KIR3DL1, KISS1R, KLF12, KLF4, KLF5, KLF6, KLHL28, KLHL9, KLK6, KLK7, KLK9, KMO, KNL1, KNOP1, KPNA4, KPNA5, KRAS, KRT23, KRT24, KRT32, KRTAP13-2, KRTAP21-1, KYNU, LAMB1, LAMC2, LANCL2, LASP1, LBP, LBR, LBX1, LCK, LCORL, LDHA, LECT2, LGMN, LHX6, LIFR, LILRB1, LILRB5, LIMS1, LMNB1, LOXL2, LRP3, LRP8, LRRC8A, LRRN3, LSM1, LSM3, LSM4, LSP1, LSR, LST1, LTB, LTBP4, LTN1, LY6E, LY6H, LYPLA2, LYSET, LYSMD2, LYZ, MACF1, MAD2L1, MADCAM1, MAFB, MAFF, MAFG, MAGED2, MAGEL2, MAGI2, MAGOHB, MALL, MAML2, MAN1A1, MAN2A1, MAOA, MAP1B, MAP1LC3B, MAP2K1, MAP2K5, MAP3K14, MAP3K5, MAP3K7, MAP4K1, MAPK1, MAPK10, MAPK11, MAPK6, MAPK7, MAPK8, MAPK9, MAPKAPK2, MAPRE1, MARCHF3, MAST3, MBTPS2, MCAM, MCF2L2, MCM10, MCM2, MCM3, MECOM, MEF2D, MELTF, MEST, MET, METTL26, MFAP3L, MFAP4, MFNG, MFSD11, MGAT2, MGAT5B, MIA, MICALL1, MICU1, MIF, MINAR2, MINPP1, MIPEP, MITF, MKX, MLH1, MMP13, MMP3, MMP9, MMS22L, MOGS, MORC3, MPDZ, MPEG1, MPZL1, MRE11, MROH1, MRPL42, MRPL49, MRPL50, MRPS18A, MRPS25, MRPS31, MRPS6, MSMO1, MSRB3, MT-CYB, MT1A, MT1E, MT1H, MT1X, MT2A, MTAP, MTCL1, MTMR3, MTSS1, MUCL1, MX1, MX2, MXD4, MXI1, MYB, MYBBP1A, MYBL2, MYBPC2, MYBPH, MYC, MYCBP, MYCN, MYH11, MYL1, MYL10, MYL3, MYL5, MYLIP, MYLK, MYO5A, MYO9B, MYOF, MYRIP, N4BP2L1, NAP1L1, NAPRT, NASP, NAV3, NAXE, NCAN, NCAPG2, NCBP1, NCDN, NCF4, NCOA1, NCOA4, NCOR2, NDFIP1, NDRG1, NDST2, NDUFA10, NDUFA3, NDUFB3, NDUFB8, NDUFC2, NDUFS1, NDUFS6, NDUFS8, NEB, NECAP1, NEDD1, NEDD4, NEIL3, NEK2, NEK6, NEK7, NELFE, NELL2, NET1, NEU3, NEUROG3, NF2, NFAT5, NFATC1, NFATC2, NFATC3, NFE2, NFE2L1, NFE2L2, NFIB, NFIX, NFKBIA, NFYA, NGFR, NGLY1, NHERF1, NHP2, NINJ2, NIP7, NIPBL, NIPSNAP2, NIPSNAP3A, NKX2-1, NKX2-8, NLRP1, NME1, NME2, NME3, NMI, NNAT, NOC4L, NOCT, NOL7, NOP16, NOP56, NOTCH3, NPAS2, NPNT, NPTX1, NPTXR, NR1D2, NR1H2, NR2F2, NR4A2, NR4A3, NRAP, NRAS, NRBP2, NRIP1, NRXN1, NRXN3, NSG1, NT5DC2, NT5E, NTRK3, NTS, NUAK2, NUCB2, NUCKS1, NUDCD2, NUDT13, NUDT15, NUDT4, NUDT7, NUP214, NUP50, NUP93, OAS3, OAT, OBSCN, OCIAD2, OLIG2, OLR1, OMG, OMP, ONECUT2, OPLAH, OR10T2, OR4D1, OR52R1, ORC2, ORMDL1, OTUB2, OTUD3, PABPN1, PAG1, PAICS, PAK2, PALLD, PALM, PALS1, PAN2, PAPOLA, PARN, PARVA, PARVB, PAX2, PBRM1, PCDH9, PCDHB10, PCF11, PCK1, PCMTD2, PCNA, PCOLCE2, PCYOX1, PDE4C, PDE5A, PDE6A, PDE7A, PDE7B, PDGFA, PDGFB, PDIA6, PDK1, PDPK1, PDPN, PDYN, PEG10, PER2, PF4, PFDN4, PFKL, PFKP, PGAM1, PGM2, PGRMC1, PHAX, PHB1, PHF11, PHF5A, PHKB, PHLPP1, PHYKPL, PID1, PIK3C2A, PIK3C2B, PIK3CA, PIK3CD, PIK3IP1, PIK3R1, PIK3R2, PIK3R5, PIK3R6, PIM1, PINK1, PIPOX, PIWIL4, PKD2, PKDCC, PKIA, PKM, PKN2, PLA2G2D, PLA2G4A, PLA2G6, PLAT, PLAUR, PLBD1, PLCB3, PLCD1, PLCG1, PLD2, PLEK, PLEKHA2, PLEKHM1, PLEKHM2, PLK1, PLK2, PLLP, PLOD1, PLOD2, PLOD3, PLPBP, PLPP3, PLS3, PLSCR1, PLXDC2, PLXNA3, PML, PMP22, PNMA2, PNN, PNP, PNPLA1, PNPLA3, PNPLA6, PNRC2, POFUT1, POLA1, POLE, POLR2A, POLR2B, POLR2F, POLR2I, POLR2K, POLR3K, PON2, POP5, POT1, PPARD, PPFIA3, PPHLN1, PPIF, PPL, PPM1J, PPP1CB, PPP1R15A, PPP1R17, PPP2CA, PPP2R5C, PPP2R5D, PPP3CB, PRDM15, PRH1, PRIM1, PRKAA1, PRKACA, PRKACG, PRKAR1A, PRKCA, PRKCB, PRKCD, PRKCE, PRKCH, PRKCZ, PRKG2, PRLR, PRMT7, PRNP, PROS1, PRP4K, PRPF18, PRPF40B, PRPH, PRR15L, PRRX1, PRSS8, PSEN2, PSMA2, PSMA4, PSMA5, PSMA7, PSMB2, PSMB3, PSMB4, PSMB5, PSMB6, PSMB8, PSMB9, PSMC1, PSMC6, PSMD1, PSMD10, PSMD11, PSMD12, PSMD13, PSMD14, PSMD4, PSMD5, PSMD8, PSMD9, PSME1, PSME2, PSORS1C2, PSPC1, PTBP1, PTCH1, PTEN, PTGER2, PTGIR, PTGIS, PTGR3, PTGS2, PTH1R, PTH2, PTHLH, PTK2B, PTK7, PTN, PTPA, PTPDC1, PTPN1, PTPN2, PTPN21, PTPN6, PTPRG, PTS, PTTG1, PVR, PXN, PYGL, QDPR, QPCT, RAB13, RAB14, RAB33A, RAB3B, RAB4A, RAB5A, RAB8A, RAB9A, RABEPK, RAC1, RACK1, RAD1, RAD23B, RAD51, RAD51AP1, RAD51B, RAD54L, RAE1, RALY, RAMP2, RAN, RANBP2, RAPGEF3, RAPGEF4, RASGRP1, RB1, RBBP6, RBL2, RBM3, RBM4B, RBMXL2, RBX1, RCOR1, RCSD1, RDH11, RDX, RECQL, REEP1, REEP5, RELN, REM2, RERG, RESF1, RETN, REV3L, RFC5, RFFL, RGCC, RGL3, RGMB, RGS1, RGS14, RGS4, RHEB, RHOA, RHOB, RHOC, RHOG, RHPN1, RICTOR, RIOK3, RIPK1, RIT2, RMND5B, RNASE2, RNASE4, RNF141, RNF149, RNF166, RNF182, RNF19A, RNF6, ROCK2, RPA1, RPA2, RPE, RPH3A, RPIA, RPL10L, RPL11, RPL13, RPL15, RPL18A, RPL21, RPL22L1, RPL28, RPL3, RPL36A, RPL37, RPL4, RPL7A, RPL8, RPL9, RPLP0, RPS11, RPS16, RPS19, RPS2, RPS27, RPS27A, RPS3A, RPS5, RPS6KA1, RRP9, RRS1, RSBN1, RTBDN, RTN1, RTP4, RUNX1, RUVBL2, RYR3, S100A4, S100P, S1PR3, SACS, SAMD12, SAMD8, SAMTOR, SAPCD1, SAT1, SBSPON, SCGB2A1, SCHIP1, SCML2, SCN1B, SCO2, SCRIB, SCUBE2, SDC2, SDC4, SDHA, SDHAF4, SDK2, SEC14L1, SEC24D, SEL1L, SELENBP1, SELENOM, SELPLG, SEMA3C, SERBP1, SERPINA5, SERPINE1, SERPINE2, SERPINF1, SERPING1, SERTAD3, SESN1, SF3B1, SF3B5, SFN, SFRP1, SGCB, SGK3, SH3BGRL3, SH3BP4, SH3GLB1, SIN3A, SIPA1, SIX1, SKI, SKIL, SKP1, SLAMF7, SLC11A2, SLC16A3, SLC17A1, SLC17A4, SLC1A1, SLC1A4, SLC24A3, SLC25A13, SLC25A16, SLC25A25, SLC29A1, SLC2A1, SLC2A10, SLC2A2, SLC2A3, SLC33A1, SLC35D1, SLC40A1, SLC44A1, SLC44A3, SLC5A11, SLC5A3, SLC5A6, SLC5A7, SLC67A1, SLC6A17, SLC7A11, SLC7A2, SLC7A5, SLC7A6, SLITRK6, SLPI, SMAD2, SMAD5, SMARCA1, SMC2, SMCHD1, SMCP, SMG9, SMIM14, SMO, SMPD3, SMURF1, SMURF2, SNAI2, SNAP23, SNAP91, SNAPC5, SNRPD1, SNTB1, SNX12, SNX7, SOD1, SOD2, SORD, SOS1, SOX4, SOX9, SPAG1, SPAG5, SPATA13, SPATA2L, SPATS2, SPATS2L, SPG21, SPHK2, SPI1, SPINK1, SPINT2, SPP1, SPPL3, SPTB, SPTBN1, SQOR, SRGN, SRP9, SRRM2, SRSF1, SRSF11, SRXN1, SS18L1, SSBP2, SSBP4, SSR4, SSTR1, SSX3, SSX5, ST13, ST18, ST3GAL1, ST3GAL2, ST8SIA4, STAB2, STAG2, STAT5B, STC1, STC2, STK38, STOM, STS, STX5, STXBP1, STXBP2, STXBP5, SUCLA2, SUCLG1, SUGCT, SUGP2, SUN1, SUOX, SYDE1, SYK, SYNM, SYNPO, SYNPO2, TAB2, TACC1, TACC3, TACR2, TADA2A, TAF2, TAF4B, TAGAP, TAGLN, TAPBP, TASOR, TAX1BP3, TBX21, TCAP, TCEAL2, TCF4, TCF7L2, TCFL5, TCL1A, TDG, TEAD4, TELO2, TERF2IP, TERT, TES, TFDP2, TFPI, TFRC, TGFB1, TGFB2, TGFB3, TGFBI, TGFBR2, TGFBR3, TGIF1, TGM2, THBD, THBS1, THNSL2, THOC5, THOP1, TIAL1, TIAM1, TICAM1, TIMM10, TIMM8B, TIMP1, TIMP2, TIPARP, TIPIN, TKT, TLE2, TLR5, TM9SF4, TMBIM4, TMCO6, TMEM107, TMEM120A, TMEM140, TMEM141, TMEM144, TMEM150C, TMEM167B, TMEM176A, TMEM176B, TMEM229A, TMEM41B, TMEM45A, TMEM47, TMEM86A, TMEM97, TMPO, TMPRSS4, TMSB15A, TMX4, TNC, TNF, TNFAIP1, TNFAIP2, TNFAIP3, TNFRSF13C, TNFRSF9, TNIP2, TNNI3, TOMM20, TOMM7, TOP3A, TOPBP1, TOX3, TOX4, TP53RK, TP63, TPGS2, TPM1, TPT1, TRADD, TRAF2, TRAF3, TRAF4, TRAK2, TRAPPC10, TRIM24, TRIM26, TRIM28, TRIM47, TRIM52, TRIM73, TRMT5, TRMT6, TRRAP, TSC22D3, TSG101, TSGA10, TSPAN17, TSPAN5, TSPAN7, TSPO, TTC36, TTC9, TTK, TTYH1, TUBA3C, TUBB2A, TUBB4B, TUBG1, TUT4, TXN, TXNIP, TYMP, TYRO3, UAP1, UAP1L1, UBA1, UBA5, UBAP2L, UBASH3A, UBC, UBE2B, UBE2C, UBE2D1, UBE2D2, UBE2D4, UBE2G1, UBE2I, UBE2S, UBE2T, UBL5, UBR5, UBXN4, UCP2, UGGT1, UGT1A10, UGT1A3, UGT1A8, UHRF1, UPF3A, UQCR10, URGCP, URI1, USE1, USP12, USP15, USP24, USP36, USP53, USP9X, UTP20, VAMP2, VAMP4, VARS1, VARS2, VASP, VAV2, VAV3, VCAN, VCP, VDAC3, VDR, VEGFA, VEGFB, VEZT, VIM, VIRMA, VNN1, VPS52, VPS54, VTN, VWA5A, WFDC2, WFDC5, WIPF1, WLS, WNK2, WNT4, WNT5A, WNT5B, WWC2, XAF1, XIAP, XPNPEP1, XPO4, XPO6, XRCC5, YIF1A, YIPF5, YTHDC2, YWHAE, YWHAH, YWHAQ, YWHAZ, ZBTB16, ZBTB18, ZBTB20, ZBTB43, ZC2HC1A, ZC3H11A, ZC3HAV1, ZDHHC11, ZEB2, ZFHX2, ZFHX4, ZFP36L1, ZKSCAN1, ZMYND8, ZNF12, ZNF180, ZNF32, ZNF320, ZNF331, ZNF367, ZNF384, ZNF385A, ZNF420, ZNF512B, ZNF532, ZNF593, ZNF658, ZNF703, ZNF79, ZNF862, ZSWIM6, ZYX
